Source: Rummagene, which extracts columns of genes from supplementary tables. Genes are given as human symbols even where the study used another organism, and not in the table's order.

Genes (9): UMOD, ATP6V1B1, SLC12A3, NPHS1, SLC26A4, AQP1, AQP2, SLC5A2, AQP4
Column: PHY2-12-e16043.nxml-TABLE_1-Target

Paper: PMC11082094
